Paper: PMC6459000 (part 2 of 2)
Source: Rummagene, which extracts columns of genes from supplementary tables. Genes are given as human symbols even where the study used another organism, and not in the table's order.

Column: mmc3.xlsx-Genes_from_the_24_models-Unnamed_3
Caption: only the most effective classifiers remained. This resulted in 24 final models (Figure 1F; **Table S2**)  Table S2. Information about the Final 24 Models, Related to Figures 1 and 2
Genes (1825): A2M, AASS, ABCA1, ABCA8, ABCC5, ABCC9, ABCD2, ABHD14A, ABHD17A, ABL1, ACADVL, ACHE, ACKR4, ACP5, ACTA1, ACTA2, ACTG2, ACTR6, ACVR1B, ADAM12, ADAM15, ADAM22, ADAM23, ADAMTS7, ADAMTSL2, ADAMTSL3, ADARB1, ADCY2, ADGRA2, ADGRA3, ADGRB1, ADIRF, ADORA1, ADPRM, ADRA2A, AFAP1, AFDN, AGO3, AGPS, AHSA1, AIDA, AIG1, AK1, AK4, AKAP5, AKR1B1, ALB, ALDH1A1, ALDH1A3, ALDH1B1, ALDOB, ALG6, ALKBH1, ALOX12, ALOX15B, AMD1, ANAPC2, ANAPC5, ANGPTL2, ANGPTL7, ANK2, ANKEF1, ANKRA2, ANKRD12, ANKRD49, ANKRD6, ANP32B, ANP32E, ANTXR1, ANXA11, ANXA6, AP1AR, AP3S1, AP5Z1, APBB1, APLNR, APOL2, APOM, AQP5, ARB2A, ARFGAP2, ARHGAP28, ARHGEF10, ARHGEF17, ARHGEF2, ARHGEF28, ARHGEF40, ARHGEF6, ARID3A, ARID4B, ARL15, ARL17A, ARL17B, ARL2, ARMC9, ARMCX2, ARMCX3, ARSJ, ARTN, ASAH1, ASB6, ASCC3, ASGR1, ASL, ASMTL, ASTE1, ASTN2, ATF1, ATF2, ATF7IP, ATG12, ATG2A, ATG2B, ATOX1, ATP2A1, ATP2A3, ATP6V0E2, ATP6V1D, ATP6V1G1, ATP7A, ATP8B1, ATRX, ATXN10, AURKAIP1, AVEN, AVPI1, AVPR2, B2M, B3GALT2, BABAM1, BAG4, BAMBI, BAP1, BASP1, BCAM, BCAS3, BCAT1, BDH2, BET1L, BEX4, BFSP1, BHLHE41, BHMT2, BICD1, BIRC2, BLVRA, BLVRB, BMAL2, BMPR1B, BRICD5, BRPF1, BRWD1, BSDC1, BST2, BTAF1, BTF3, C11orf58, C1D, C1GALT1, C1GALT1C1, C1QL1, C1orf115, C1orf159, C1orf216, C1orf54, C2, C3orf18, C3orf62, C5AR2, C7, CA2, CA5B, CACNA1C, CACNA1H, CACNB2, CACNB3, CACNB4, CALB2, CALML5, CALU, CAMK1, CAMK2N1, CAMLG, CAP2, CAPN2, CAPN5, CAPZA1, CARF, CARS1, CASP1, CASP10, CBFA2T3, CBFB, CCDC154, CCDC170, CCDC25, CCDC28A, CCDC59, CCN3, CCNB1IP1, CCNC, CCND2, CCNG1, CCNJ, CCNT1, CCT6B, CD200, CD2BP2, CD34, CD38, CD46, CD47, CD5, CD55, CD58, CD6, CD63, CDC14B, CDC42EP1, CDH11, CDH19, CDH5, CDK14, CDK18, CDK2AP1, CDK5RAP2, CDKL1, CDKN2B, CDR2L, CENPC, CENPI, CENPU, CENPX, CEP170, CEP57, CERS6, CFD, CFH, CGRRF1, CHAF1A, CHAF1B, CHCHD7, CHL1, CHMP1B, CHMP5, CHN1, CHRD, CHRDL1, CHST10, CHST11, CIBAR1, CIRSR, CISH, CIZ1, CKAP4, CKM, CLASP1, CLASP2, CLCNKA, CLDN7, CLEC11A, CLEC2D, CLINT1, CLN8, CLNS1A, CLOCK, CLTA, CLTCL1, CLUH, CMAS, CMKLR1, CNBP, CNN1, CNNM1, CNOT2, CNPY2, CNPY3, CNTRL, COA1, COL11A2, COL13A1, COL15A1, COL16A1, COL17A1, COL1A1, COL1A2, COL21A1, COL4A5, COL5A1, COL6A1, COL7A1, COL8A1, COL8A2, COL9A2, COLEC12, COMMD3, COMMD4, COMP, COPZ1, COPZ2, COQ2, CORIN, CORO2B, COX7A1, COX8A, COXFA4L2, CP, CPAP, CPE, CPEB3, CPED1, CPOX, CPSF6, CPT1A, CREB3L1, CREB3L2, CREBZF, CRELD2, CRHR1, CRIP2, CRTAC1, CRTAP, CRY2, CRYL1, CRYZ, CRYZL1, CSGALNACT1, CSGALNACT2, CSNK1G2, CSNK1G3, CSNK2A2, CSRP1, CTBS, CTDSP1, CTPS2, CTSF, CTSG, CTSH, CTSO, CTSZ, CUEDC1, CUEDC2, CX3CL1, CXCL12, CYB5B, CYBA, CYBRD1, CYC1, CYP27A1, CYP2D6, CYTH1, CYTL1, DAB2, DACT1, DAD1, DAPK1, DBF4, DBN1, DCAF4, DCHS1, DCPH1, DCTN6, DCUN1D4, DDAH2, DDB1, DDHD2, DDI2, DDR2, DDX10, DDX11, DDX50, DEAF1, DEK, DENND1A, DENND2A, DENND5A, DEPTOR, DES, DESI2, DGUOK, DHCR7, DHDDS, DHFR, DHRS12, DIAPH1, DIO2, DKK2, DLC1, DLG5, DMPK, DNAAF2, DNAJA1, DNAJB12, DNAJB14, DNAJB5, DNAJB6, DNAJC12, DNASE1L1, DNM1, DNTTIP2, DOCK4, DOK3, DOP1A, DPH1, DPP3, DPT, DPY19L1, DPY19L4, DPYD, DPYSL3, DRC4, DSG2, DTNA, DTNB, DUS1L, DUT, DVL3, DYNC1I1, DYNC1I2, DYNC1LI1, DYNC2LI1, DYNLL1, DYSF, DZANK1, DZIP1, EAPP, EBF2, ECD, ECM2, EDA2R, EDEM1, EDNRA, EEF1AKMT3, EFCC1, EFEMP2, EGLN1, EGLN2, EGR1, EGR3, EHHADH, EHMT1, EIF1B, EIF2B2, EIF2B3, EIF3C, EIF3CL, EIF3D, EIF3E, EIF3F, EIF3G, EIF3H, EIF3L, EIF3M, EIF4A3, EIF4EBP3, ELANE, ELF2, ELF3, ELF4, ELMO2, ELOB, EMC2, EMC8, EMCN, EMID1, EMILIN1, ENAH, ENTPD1, ENTPD7, ENTREP1, EOLA2, EP300, EPB41L2, EPB41L4A, EPB42, EPHA3, EPHA4, EPHX2, EPS15, EPS8L2, ERBB2, ERF, ERG, ERMP1, ERO1B, ETFDH, ETV1, ETV3, ETV4, ETV5, ETV6, EXOC3, EXOSC9, EXTL1, F3, FABP4, FABP5, FAM110B, FAM114A1, FAM135A, FAM13C, FAM149A, FAM162A, FAM174B, FAM204A, FAM216A, FAR2, FARP1, FAU, FBXL7, FBXO28, FBXO3, FBXO31, FBXO34, FBXO38, FBXO7, FDPS, FDX1, FEM1B, FERMT2, FEZ1, FGF1, FGF13, FGF7, FGFR1, FGGY, FGL2, FIP1L1, FKBP10, FKBP3, FKTN, FLI1, FLNA, FLVCR2, FMOD, FNDC3A, FNTA, FOXF1, FPGS, FRAS1, FRAT1, FRG1, FRMD4A, FRZB, FTH1, FUBP1, FUBP3, FXYD1, FXYD3, FXYD6, G3BP2, GABARAPL2, GADD45B, GADD45G, GALE, GALNT12, GALNT7, GAMT, GAPVD1, GAS2, GASK1B, GATC, GATM, GCC2, GCNT1, GDF11, GDF15, GDPD5, GEMIN2, GFRA2, GFRA3, GGT1, GID8, GIPC1, GJA4, GLI1, GLRB, GLRX, GLRX2, GLS2, GLT8D1, GLT8D2, GMCL1, GMIP, GNAQ, GNG11, GNG5, GNG7, GNL3, GNMT, GOLGA8A, GOLM1, GPALPP1, GPATCH3, GPC4, GPKOW, GPNMB, GPR132, GPR135, GPR63, GPR65, GPR75, GPRASP1, GPRC5B, GPX7, GRB14, GRB7, GRN, GSAP, GSTA4, GSTK1, GSTM1, GSTM2, GSTM3, GSTM4, GSTM5, GSTP1, GSTZ1, GTF2H1, GTF2IRD1, GTF3A, GTF3C2, GTPBP3, GUCY1A1, GUCY1A2, GUCY1B1, GULP1, GYG2, GYS1, HACD1, HACD2, HAUS3, HAUS4, HAUS6, HAUS7, HBA2, HBEGF, HDAC9, HDC, HDGFL3, HEATR3, HEBP1, HEPH, HERC4, HERC5, HESX1, HEXB, HEY1, HEY2, HEYL, HIC1, HIKESHI, HIPK3, HLA-A, HLA-C, HLF, HMBS, HMG20A, HMGB1, HNRNPDL, HNRNPF, HOXA2, HPGD, HPS4, HPSE, HRAS, HRH2, HROB, HSBP1, HSD17B14, HSF2, HSPA12A, HSPA14, HTRA1, HTT, ID2, IER2, IER3, IER5, IFFO1, IFI44, IFI44L, IFIT1, IFIT3, IFIT5, IFITM1, IFT25, IGBP1, IGF1R, IGFBP2, IGFBP4, IGFBP7, IGSF3, IKZF2, IKZF5, IL17RC, IL18R1, IL33R, IMPA1, INHA, INHBA, INO80B, INPP1, INPP5F, INTS13, IPO8, IQCC, IQGAP2, IRAG2, IRAK1, ISCU, ISG20, ISLR, ISOC1, ISYNA1, ITGA1, ITGA4, ITGB7, ITGBL1, ITIH5, ITM2B, ITM2C, ITPKC, ITPR1, IVD, JAM2, JMJD1C, JMJD4, JPT1, JRKL, JTB, JUN, KALRN, KANK2, KANK3, KAZN, KCNAB3, KCNE2, KCNJ8, KCNMA1, KCNMB1, KCNN4, KCNQ4, KDELR3, KDM1A, KDM5A, KDM7A, KDR, KDSR, KHDRBS1, KHDRBS3, KIAA0930, KIF13A, KIF22, KIF2C, KIFAP3, KIFC3, KIN, KLC1, KLF11, KLHDC4, KLHL11, KLHL18, KLHL3, KLK14, KLKB1, KMT5B, KPNA5, KRI1, KRIT1, KRT1, KRT14, KRT18, KRT19, KRT2, KRT7, KRT8, KYAT3, LAMA4, LAMB2, LAMC3, LAMTOR2, LAPTM4B, LARP4, LARP6, LATS1, LBH, LCMT1, LDAF1, LDB1, LDB2, LDLRAD4, LDLRAP1, LEF1, LEPROTL1, LGALS1, LGALS3, LGR5, LHFPL6, LIG4, LILRB1, LIMD2, LIMK2, LIMS1, LIN7C, LMBRD1, LMCD1, LMF2, LMO2, LMO3, LMO7, LMTK1, LONRF3, LOXL1, LOXL2, LPAR1, LPAR6, LPCAT1, LRCH1, LRRC1, LRRC17, LRRC32, LRRC37A, LRRC8B, LRRFIP2, LSM14B, LTB4R, LTBP1, LTBP2, LTBP3, LTBR, LUC7L3, LUM, LY75, MACO1, MAD2L1, MAGED1, MAGED2, MAGI2, MAIP1, MAK16, MALT1, MAML3, MAOB, MAP1A, MAP3K1, MAP3K14, MAP3K7, MAP3K9, MAP4K3, MAP6D1, MAPK6, MAPKAPK2, MAPRE3, MARCHF6, MARCKSL1, MASP1, MAST1, MAT2B, MATN2, MB, MBIP, MCAM, MCC, MCM2, MCM7, MCOLN1, MCTS1, MDC1, MDK, ME2, ME3, MECP2, MED13, MEF2C, MEIS2, MELTF, MERTK, MET, METTL9, MFAP2, MFAP4, MFN1, MFN2, MGAT4B, MGMT, MGP, MGST2, MICA, MICALL1, MICB, MID1, MILR1, MITF, MKNK1, MLEC, MLF1, MLLT10, MLPH, MME, MMP23B, MMP24, MMP24OS, MMP25, MNDA, MNMIP1, MNT, MON2, MORN1, MPC2, MPDZ, MPHOSPH10, MPP2, MPZ, MPZL1, MRAS, MRC2, MREG, MRNIP, MRPL42, MRPS14, MRPS15, MRPS27, MSH5, MTA1, MTAP, MTARC2, MTERF3, MTFR1, MTHFR, MTMR14, MX1, MXRA7, MXRA8, MYCL, MYEF2, MYH10, MYH11, MYH7, MYL1, MYL11, MYL2, MYL5, MYL9, MYLK, MYO1B, MYO5C, MYO6, MYO7A, MYOC, MYOZ1, MYOZ3, MZF1, MZT2B, N4BP1, N4BP2L2, NAA10, NAA35, NAAA, NAALAD2, NAB1, NAB2, NABP1, NACA, NAE1, NAGLU, NANS, NAP1L1, NAV3, NBEA, NBEAL2, NCALD, NCAPH2, NCK1, NDN, NDRG3, NDST1, NDUFA1, NDUFA10, NDUFA7, NDUFAF4, NDUFV1, NEDD4L, NELFCD, NENF, NEO1, NES, NEU1, NFIB, NFU1, NGFR, NHERF2, NID2, NIPSNAP3B, NKAPD1, NKRF, NKX3-1, NMB, NOP10, NOP16, NOP53, NOSIP, NOVA1, NOX4, NPC1, NPDC1, NPIPA9, NPIPB11, NPM1, NPTXR, NQO2, NR2F1, NR2F6, NRCAM, NRG2, NRIP1, NRL, NRP1, NRP2, NRXN2, NRXN3, NSF, NSUN7, NT5C, NT5E, NTF3, NTHL1, NTRK1, NUDT2, NUDT21, NUDT4, NUDT6, NUP153, NUP188, NUP214, NUP37, NUP43, NUP50, NUP54, NUP93, NXN, NXPE3, NXPH3, NXT1, OAS3, OAZ1, OAZ2, OBSL1, OGN, OLFML1, OLFML2B, ORC2, OSBPL11, OSBPL2, OSBPL9, OSTF1, P2RX1, P2RX7, P2RY13, P2RY2, P3H1, P3H3, P4HA1, P4HA2, PABPC4, PACC1, PADI2, PALM, PANK3, PAOX, PAPOLA, PARL, PARM1, PARP8, PCBP2, PCDH7, PCDH9, PCDHB11, PCDHB12, PCDHB2, PCDHGA6, PCIF1, PCNP, PCOLCE, PCP4, PCSK2, PCSK5, PDCD1, PDE1A, PDE1B, PDE3A, PDE4B, PDE4D, PDE5A, PDE6B, PDE6D, PDE7B, PDE8A, PDE8B, PDE9A, PDGFC, PDGFD, PDGFRB, PDGFRL, PDLIM1, PDLIM3, PDLIM5, PDLIM7, PDZK1IP1, PDZRN3, PEG10, PELI2, PER2, PEX10, PEX16, PEX2, PFDN5, PFKFB2, PFKL, PFN2, PGAP4, PGAP6, PGGHG, PGM5, PHF1, PHF11, PHIP, PHKA2, PHKG1, PHLDA1, PHTF1, PHTF2, PIBF1, PIGF, PIGO, PIH1D1, PILRA, PIP5K1B, PITPNB, PITPNC1, PITPNM1, PKN1, PKP2, PLA2G4A, PLA2G4C, PLCB1, PLCB4, PLCE1, PLCG2, PLCL2, PLEKHA4, PLEKHA8, PLP1, PLPP3, PLPPR2, PLSCR4, PLXDC1, PLXDC2, PLXNB1, PMEL, PMPCB, PMS2, PNISR, PNPLA2, PNRC2, POGLUT2, POLE2, POLR1E, POLR1F, POLR2J, POMZP3, PON2, POPDC2, POT1, PPA1, PPIC, PPIG, PPIL2, PPM1A, PPP1R13B, PPP1R13L, PPP1R16B, PPP1R3C, PPP3R1, PPP4R3A, PPT2, PRDM10, PRDM11, PRDM4, PRDM5, PRDX4, PRELID3B, PREX2, PRG2, PRKAA2, PRKAG1, PRKCZ, PRKG1, PRODH, PRPF38B, PRPF40A, PRPF8, PRR4, PRR7, PRRC2C, PRRX1, PSD3, PSIP1, PSMB1, PSMC5, PSMC6, PSMD10, PSMD11, PSMD2, PSMD3, PSMG2, PTCH2, PTDSS2, PTGDR, PTGDS, PTGER2, PTGER4, PTGFR, PTK7, PTPN12, PTPN18, PTPN3, PTPRN2, PUS7L, PWWP3A, PYGM, PYGO1, QARS1, QPRT, QSER1, RAB11B, RAB11FIP1, RAB11FIP3, RAB13, RAB14, RAB17, RAB21, RAB28, RAB29, RAB3IL1, RAB9A, RABAC1, RABGAP1, RABGAP1L, RACGAP1, RAD23A, RAD51C, RAI1, RALB, RALBP1, RANBP17, RANBP9, RAP1A, RAP1GAP, RAP1GAP2, RARA, RARRES2, RASGRP3, RASL10A, RASL12, RASSF2, RASSF8, RB1, RBM15, RBM22, RBM25, RBM4, RBMS3, RBMX, RBP4, RBPMS, RCAN2, RCBTB2, RCOR3, RDH11, REC8, RECK, REEP1, RENBP, RERE, REV1, REV3L, RFTN1, RFXAP, RGL1, RGS5, RGS9, RHOBTB1, RHOC, RIF1, RMC1, RMDN1, RMI1, RNF11, RNF141, RNF144A, RNF146, RNF25, RNF31, RNF44, RNF7, RNPEP, RNPEPL1, RO60, ROBO4, RP2, RPA1, RPH3AL, RPL10A, RPL11, RPL13A, RPL15, RPL19, RPL21, RPL22, RPL23A, RPL24, RPL30, RPL35A, RPL36AL, RPL39, RPL4, RPL5, RPL7, RPP40, RPRD1A, RPS10, RPS11, RPS13, RPS14, RPS23, RPS25, RPS27, RPS27A, RPS27L, RPS28, RPS3A, RPS4X, RPS4Y1, RPS6KA1, RPS6KA3, RPS6KA5, RRAGB, RRAGC, RRAGD, RSAD2, RSL1D1, RSL24D1, RTEL1, RTF1, RUNX1, RUNX1T1, RUSC2, RYR3, S100A12, S100A4, S100A6, S1PR4, SAMD4B, SBSPON, SCAMP3, SCAMP4, SCG2, SCMH1, SCPEP1, SDC2, SDC3, SDCBP, SDHAF1, SDHAF3, SDHB, SDR39U1, SEC24B, SEC61B, SECISBP2, SELP, SEMA3B, SEMA3D, SEMA5A, SEPTIN10, SEPTIN11, SEPTIN4, SEPTIN8, SERGEF, SERPINB6, SERPINB9, SERPING1, SERPINI1, SETBP1, SETD1A, SETD1B, SETD6, SETDB1, SF3A2, SF3B1, SFRP4, SFRP5, SGCE, SGMS1, SH2B2, SIDT1, SIGIRR, SIL1, SIPA1L1, SIRAL2, SIRT1, SIRT2, SKAP2, SLC11A2, SLC12A2, SLC12A6, SLC14A1, SLC15A3, SLC16A2, SLC16A4, SLC16A5, SLC17A9, SLC18A2, SLC19A1, SLC22A1, SLC22A4, SLC24A1, SLC25A32, SLC25A36, SLC25A38, SLC25A44, SLC2A10, SLC2A8, SLC2A9, SLC31A2, SLC35C1, SLC35D1, SLC35F5, SLC35H1, SLC37A1, SLC38A10, SLC39A14, SLC47A1, SLC48A1, SLC4A2, SLC4A3, SLC4A7, SLC66A2, SLC7A4, SLC7A8, SLC9A8, SLCO2B1, SLCO3A1, SLIT2, SLIT3, SMARCA1, SMARCD2, SMARCD3, SMC5, SMCHD1, SMCO4, SMG6, SMN2, SMNDC1, SMPDL3A, SMS, SMU1, SMURF2, SMYD2, SNAPC2, SNAPC3, SNORC, SNRNP200, SNRPB, SNRPN, SNTA1, SNX7, SOBP, SOCS1, SOCS2, SOD3, SORBS2, SOX17, SP100, SP3, SP4, SPACA9, SPAG16, SPAG8, SPAG9, SPARC, SPATA1, SPATA20, SPATA6, SPATS2, SPCS2, SPDEF, SPEG, SPG21, SPG7, SPHK1, SPIN1, SPIN2B, SPPL2B, SPRY2, SPTLC2, SRD5A3, SREBF1, SREK1IP1, SRPK1, SRPX, SRRM1, SRSF3, SRSF5, SSBP2, SSPN, ST13, ST3GAL4, ST6GALNAC4, ST7, STAC, STAP2, STAT1, STAU1, STEAP1, STK3, STK39, STX10, STX6, STX7, SULT1A4, SUMO1, SUN1, SUPT6H, SUV39H1, SUZ12, SWAP70, SYBU, SYF2, SYNJ1, SYNM, SYNPO, SYNPO2, SYTL2, SZT2, TACC3, TAF1, TAF13, TAF4B, TAF6L, TAGLN, TARS1, TBC1D15, TBC1D8, TBCA, TBL1XR1, TBP, TBX1, TBX2, TBX6, TBXA2R, TCEAL2, TCF25, TCF4, TCF7, TCF7L1, TCF7L2, TCIM, TCTA, TECTA, TENM1, TENM4, TERF2IP, TESC, TESMIN, TEX2, TEX30, TFAM, TFCP2L1, TFIP11, TFRC, TGFB1I1, TGFB2, TGFB3, THAP7, THBS1, THBS2, THBS4, THG1L, THOC2, THRA, THRB, THUMPD2, THY1, TIAM1, TIMM9, TIMP2, TINAGL1, TLE2, TLE4, TM2D1, TM2D3, TM4SF1, TMBIM4, TMC7, TMCC2, TMEM132A, TMEM164, TMEM176B, TMEM187, TMEM214, TMEM222, TMEM248, TMEM259, TMEM35A, TMEM35B, TMEM45A, TMEM47, TMEM59, TMF1, TMOD1, TMSB15B, TMSB4X, TMUB2, TMX4, TNC, TNFSF12, TNKS, TNKS2, TNNC2, TNNT1, TNPO2, TNS1, TOMM20, TOMM7, TOX, TP53I11, TPK1, TPM2, TPP1, TPST1, TRA2B, TRAF2, TRAF5, TRAPPC3, TRAPPC9, TRIM11, TRIM22, TRIM25, TRIM3, TRIM33, TRIM5, TRIM52, TRIM62, TRIM68, TRIOBP, TRIP10, TRIP13, TRMO, TRMT11, TRMT13, TRO, TRPC1, TRPS1, TSKS, TSNAX, TSPAN12, TSPAN13, TSPAN15, TSPAN2, TSPAN5, TSPAN8, TST, TTC1, TTC12, TTC13, TTC19, TTC21B, TTC28, TTLL7, TTYH1, TUBB6, TUBD1, TUBG1, TUSC3, TUT1, TVP23B, TWIST1, TXK, TXN, TXNDC15, TZMP1, U2SURP, UAP1L1, UBA3, UBA5, UBAP2, UBE2D1, UBFD1, UBOX5, UBR2, UBXN1, UBXN4, UCHL1, UCP2, UFL1, UFM1, UGDH, UGP2, UNKL, UQCRQ, USP19, USP3, USPL1, UST, UVRAG, UXT, VAMP4, VARS2, VAT1, VAX2, VCAM1, VCAN, VCPKMT, VEGFD, VKORC1, VLDLR, VOPP1, VPS11, VPS26A, VPS51, VPS54, VSTM4, WARS2, WDR37, WDR41, WDR55, WDR7, WFDC1, WIPF1, WNT11, WNT5A, WRNIP1, WWOX, XAB2, XPA, XPC, XPO6, YAF2, YEATS2, YOD1, ZBTB11, ZBTB33, ZBTB43, ZBTB44, ZBTB6, ZC3H7A, ZC3H7B, ZCCHC14, ZEB2, ZER1, ZFAND1, ZFC3H1, ZFHX4, ZFP30, ZFP36L2, ZFPM2, ZFTA, ZHX2, ZMAT3, ZNF107, ZNF136, ZNF14, ZNF146, ZNF148, ZNF16, ZNF165, ZNF197, ZNF207, ZNF222, ZNF225, ZNF230, ZNF254, ZNF273, ZNF277, ZNF3, ZNF304, ZNF324, ZNF335, ZNF33B, ZNF350, ZNF362, ZNF391, ZNF410, ZNF423, ZNF428, ZNF430, ZNF440, ZNF442, ZNF446, ZNF45, ZNF493, ZNF507, ZNF512B, ZNF529, ZNF551, ZNF571, ZNF629, ZNF654, ZNF682, ZNF711, ZNF749, ZNF813, ZNF814, ZNF821, ZNF84, ZNF85, ZNG1C, ZP3, ZRSR2, ZSCAN2, ZW10, ZXDC, ZZEF1, ZZZ3

Column: mmc3.xlsx-Genes_from_the_24_models-Unnamed_4
Caption: only the most effective classifiers remained. This resulted in 24 final models (Figure 1F; **Table S2**)  Table S2. Information about the Final 24 Models, Related to Figures 1 and 2
Genes (1815): A2M, AASS, ABCA1, ABCA8, ABCC5, ABCC9, ABCD2, ABHD14A, ABHD17A, ABL1, ACADVL, ACHE, ACKR4, ACP5, ACTA1, ACTA2, ACTG2, ACTR6, ACVR1B, ADAM12, ADAM15, ADAM22, ADAM23, ADAMTS7, ADAMTSL2, ADAMTSL3, ADARB1, ADCY2, ADGRA2, ADGRA3, ADGRB1, ADIRF, ADORA1, ADPRM, ADRA2A, AFAP1, AFDN, AGO3, AGPS, AHSA1, AIDA, AIG1, AK1, AK4, AKAP5, AKR1B1, ALB, ALDH1A1, ALDH1A3, ALDH1B1, ALDOB, ALG6, ALKBH1, ALOX12, ALOX15B, AMD1, ANAPC2, ANAPC5, ANGPTL2, ANGPTL7, ANK2, ANKEF1, ANKRA2, ANKRD12, ANKRD49, ANKRD6, ANP32B, ANP32E, ANTXR1, ANXA11, ANXA6, AP1AR, AP3S1, AP5Z1, APBB1, APLNR, APOL2, APOM, AQP5, ARB2A, ARFGAP2, ARHGAP28, ARHGEF10, ARHGEF17, ARHGEF2, ARHGEF28, ARHGEF40, ARHGEF6, ARID3A, ARID4B, ARL15, ARL17A, ARL17B, ARL2, ARMC9, ARMCX2, ARMCX3, ARSJ, ARTN, ASAH1, ASB6, ASCC3, ASGR1, ASL, ASMTL, ASTE1, ASTN2, ATF1, ATF2, ATF7IP, ATG12, ATG2A, ATG2B, ATOX1, ATP2A1, ATP2A3, ATP6V0E2, ATP6V1D, ATP6V1G1, ATP7A, ATP8B1, ATRX, ATXN10, AURKAIP1, AVEN, AVPI1, AVPR2, B2M, B3GALT2, BABAM1, BAG4, BAMBI, BAP1, BASP1, BCAM, BCAS3, BCAT1, BDH2, BET1L, BEX4, BFSP1, BHLHE41, BHMT2, BICD1, BIRC2, BLVRA, BLVRB, BMAL2, BMPR1B, BRICD5, BRPF1, BRWD1, BSDC1, BST2, BTAF1, BTF3, C11orf58, C1D, C1GALT1, C1GALT1C1, C1QL1, C1orf115, C1orf159, C1orf216, C1orf54, C2, C3orf18, C3orf62, C5AR2, C7, CA2, CA5B, CACNA1C, CACNA1H, CACNB2, CACNB3, CACNB4, CALB2, CALML5, CALU, CAMK1, CAMK2N1, CAMLG, CAP2, CAPN2, CAPN5, CAPZA1, CARF, CARS1, CASP1, CASP10, CBFA2T3, CBFB, CCDC154, CCDC170, CCDC25, CCDC28A, CCDC59, CCNB1IP1, CCNC, CCND2, CCNG1, CCNJ, CCNT1, CCT6B, CD200, CD2BP2, CD34, CD38, CD46, CD47, CD5, CD55, CD58, CD6, CD63, CDC14B, CDC42EP1, CDH11, CDH19, CDH5, CDK14, CDK18, CDK2AP1, CDK5RAP2, CDKL1, CDKN2B, CDR2L, CENPC, CENPI, CENPU, CENPX, CEP170, CEP57, CERS6, CFD, CFH, CGRRF1, CHAF1A, CHAF1B, CHCHD7, CHL1, CHMP1B, CHMP5, CHN1, CHN2, CHRD, CHRDL1, CHST10, CHST11, CIBAR1, CIRSR, CISH, CIZ1, CKAP4, CKM, CLASP1, CLASP2, CLCNKA, CLDN7, CLEC11A, CLEC2D, CLINT1, CLN8, CLNS1A, CLOCK, CLTA, CLTCL1, CLUH, CMAS, CMKLR1, CNBP, CNN1, CNNM1, CNOT2, CNPY2, CNPY3, CNTRL, COA1, COL11A2, COL13A1, COL15A1, COL16A1, COL17A1, COL1A1, COL1A2, COL21A1, COL4A5, COL5A1, COL6A1, COL7A1, COL8A1, COL8A2, COL9A2, COLEC12, COMMD3, COMMD4, COMP, COPZ1, COPZ2, COQ2, CORIN, CORO2B, COX7A1, COX8A, COXFA4L2, CP, CPAP, CPE, CPEB3, CPED1, CPOX, CPSF6, CPT1A, CREB3L1, CREB3L2, CREBZF, CRELD2, CRHR1, CRIP2, CRTAC1, CRTAP, CRY2, CRYL1, CRYZ, CRYZL1, CSGALNACT1, CSGALNACT2, CSNK1G2, CSNK1G3, CSNK2A2, CSRP1, CTBS, CTDSP1, CTPS2, CTSF, CTSG, CTSH, CTSO, CTSZ, CUEDC1, CUEDC2, CX3CL1, CXCL12, CYB5B, CYBA, CYBRD1, CYC1, CYP27A1, CYP2D6, CYTH1, CYTL1, DAB2, DACT1, DAD1, DAPK1, DBF4, DBN1, DCAF4, DCHS1, DCPH1, DCTN6, DCUN1D4, DDAH2, DDB1, DDHD2, DDI2, DDR2, DDX10, DDX11, DDX50, DEAF1, DEK, DENND1A, DENND2A, DENND5A, DEPTOR, DES, DESI2, DGUOK, DHCR7, DHDDS, DHFR, DHRS12, DIAPH1, DIO2, DKK2, DLC1, DLG5, DMPK, DNAAF2, DNAJA1, DNAJB12, DNAJB14, DNAJB5, DNAJB6, DNAJC12, DNASE1L1, DNM1, DNTTIP2, DOCK4, DOK3, DOP1A, DPH1, DPP3, DPT, DPY19L1, DPY19L4, DPYD, DPYSL3, DRC4, DSG2, DTNA, DTNB, DUS1L, DUT, DVL3, DYNC1I1, DYNC1I2, DYNC1LI1, DYNC2LI1, DYNLL1, DYSF, DZANK1, DZIP1, EAPP, EBF2, ECD, ECM2, EDA2R, EDEM1, EDNRA, EEF1AKMT3, EFCC1, EFEMP2, EGLN1, EGLN2, EGR1, EGR3, EHHADH, EHMT1, EIF1B, EIF2B2, EIF2B3, EIF3C, EIF3CL, EIF3D, EIF3E, EIF3F, EIF3G, EIF3H, EIF3L, EIF3M, EIF4A3, EIF4EBP3, ELANE, ELF2, ELF3, ELF4, ELMO2, ELOB, EMC2, EMC8, EMCN, EMID1, EMILIN1, ENAH, ENTPD1, ENTPD7, ENTREP1, EOLA2, EP300, EPB41L2, EPB41L4A, EPB42, EPHA3, EPHA4, EPHX2, EPS15, EPS8L2, ERBB2, ERF, ERG, ERMP1, ERO1B, ETFDH, ETV1, ETV3, ETV4, ETV5, ETV6, EXOC3, EXOSC9, EXTL1, F3, FABP4, FABP5, FAM110B, FAM114A1, FAM135A, FAM13C, FAM149A, FAM162A, FAM174B, FAM204A, FAM216A, FAR2, FARP1, FAU, FBXL7, FBXO28, FBXO3, FBXO31, FBXO34, FBXO38, FBXO7, FDPS, FDX1, FEM1B, FERMT2, FEZ1, FGF1, FGF13, FGF7, FGFR1, FGGY, FGL2, FIP1L1, FKBP10, FKBP3, FKTN, FLI1, FLNA, FLVCR2, FMOD, FNDC3A, FNTA, FOXF1, FPGS, FRAS1, FRAT1, FRG1, FRMD4A, FRZB, FTH1, FUBP1, FUBP3, FXYD1, FXYD3, FXYD6, G3BP2, GABARAPL2, GADD45B, GADD45G, GALE, GALNT12, GALNT7, GAMT, GAPVD1, GAS2, GASK1B, GATC, GATM, GCC2, GCNT1, GDF11, GDF15, GDPD5, GEMIN2, GFRA2, GFRA3, GGT1, GID8, GIPC1, GJA4, GLI1, GLRB, GLRX, GLRX2, GLS2, GLT8D1, GLT8D2, GMCL1, GMIP, GNAQ, GNG11, GNG5, GNG7, GNL3, GNMT, GOLGA8A, GOLM1, GPALPP1, GPATCH3, GPC4, GPKOW, GPNMB, GPR132, GPR135, GPR63, GPR65, GPR75, GPRASP1, GPRC5B, GPX7, GRB14, GRB7, GRN, GSAP, GSTA4, GSTK1, GSTM1, GSTM2, GSTM3, GSTM4, GSTM5, GSTP1, GSTZ1, GTF2H1, GTF2IRD1, GTF3A, GTF3C2, GTPBP3, GUCY1A1, GUCY1A2, GUCY1B1, GULP1, GYG2, GYS1, HACD1, HACD2, HAUS3, HAUS4, HAUS6, HAUS7, HBA2, HBEGF, HDAC9, HDC, HEATR3, HEBP1, HEPH, HERC4, HERC5, HESX1, HEXB, HEY1, HEY2, HEYL, HIC1, HIKESHI, HIPK3, HLA-A, HLA-C, HLF, HMBS, HMG20A, HMGB1, HNRNPDL, HNRNPF, HOXA2, HPGD, HPS4, HPSE, HRAS, HRH2, HROB, HSBP1, HSD17B14, HSF2, HSPA12A, HSPA14, HTRA1, HTT, ID2, IER2, IER3, IER5, IFFO1, IFI44, IFI44L, IFIT1, IFIT3, IFIT5, IFITM1, IFT25, IGBP1, IGF1R, IGFBP2, IGFBP4, IGFBP7, IGSF3, IKZF2, IKZF5, IL17RC, IL18R1, IL33R, IMPA1, INHA, INHBA, INO80B, INPP1, INPP5F, INTS13, IPO8, IQCC, IQGAP2, IRAG2, IRAK1, ISCU, ISG20, ISLR, ISOC1, ISYNA1, ITGA1, ITGA4, ITGB7, ITGBL1, ITIH5, ITM2B, ITM2C, ITPKC, ITPR1, IVD, JAM2, JMJD1C, JMJD4, JPT1, JRKL, JTB, JUN, KALRN, KANK2, KANK3, KAZN, KCNAB3, KCNE2, KCNJ8, KCNMA1, KCNMB1, KCNN4, KCNQ4, KDELR3, KDM1A, KDM5A, KDM7A, KDR, KDSR, KHDRBS1, KHDRBS3, KIAA0930, KIF13A, KIF22, KIF2C, KIFAP3, KIFC3, KIN, KLC1, KLF11, KLHDC4, KLHL11, KLHL18, KLHL3, KLK14, KLKB1, KMT5B, KPNA5, KRI1, KRIT1, KRT1, KRT14, KRT18, KRT19, KRT2, KRT7, KRT8, KYAT3, LAMA4, LAMB2, LAMC3, LAMTOR2, LAPTM4B, LARP4, LARP6, LATS1, LBH, LCMT1, LDAF1, LDB1, LDB2, LDLRAD4, LDLRAP1, LEF1, LEPROTL1, LGALS1, LGALS3, LGR5, LHFPL6, LIG4, LILRB1, LIMD2, LIMK2, LIMS1, LIN7C, LMBRD1, LMCD1, LMF2, LMO2, LMO3, LMO7, LMTK1, LONRF3, LOXL1, LOXL2, LPAR1, LPAR6, LPCAT1, LRCH1, LRRC1, LRRC17, LRRC32, LRRC37A, LRRC8B, LRRFIP2, LSM14B, LTB4R, LTBP1, LTBP2, LTBP3, LTBR, LUC7L3, LUM, LY75, MACO1, MAD2L1, MAGED1, MAGED2, MAGI2, MAIP1, MAK16, MALT1, MAML3, MAOB, MAP1A, MAP3K1, MAP3K14, MAP3K7, MAP3K9, MAP4K3, MAP6D1, MAPK6, MAPKAPK2, MAPRE3, MARCKSL1, MASP1, MAST1, MAT2B, MATN2, MB, MBIP, MCAM, MCC, MCM2, MCM7, MCOLN1, MCTS1, MDC1, MDK, ME2, ME3, MECP2, MED13, MEF2C, MEIS2, MELTF, MERTK, MET, METTL9, MFAP2, MFAP4, MFN1, MFN2, MGAT4B, MGMT, MGP, MGST2, MICA, MICALL1, MICB, MID1, MILR1, MITF, MKNK1, MLEC, MLF1, MLLT10, MLPH, MME, MMP23B, MMP24, MMP24OS, MMP25, MNDA, MNMIP1, MNT, MON2, MORN1, MPC2, MPDZ, MPHOSPH10, MPP2, MPZ, MPZL1, MRAS, MRC2, MREG, MRNIP, MRPL42, MRPS14, MRPS15, MRPS27, MSH5, MT-ND5, MTA1, MTAP, MTERF3, MTFR1, MTHFR, MTMR14, MX1, MXRA7, MXRA8, MYCL, MYEF2, MYH10, MYH11, MYH7, MYL1, MYL11, MYL2, MYL5, MYL9, MYLK, MYO1B, MYO5C, MYO6, MYO7A, MYOC, MYOZ1, MYOZ3, MZF1, MZT2B, N4BP1, N4BP2L2, NAA10, NAA35, NAAA, NAALAD2, NAB1, NAB2, NABP1, NACA, NAE1, NAGLU, NANS, NAP1L1, NAV3, NBEA, NBEAL2, NCALD, NCAPH2, NCK1, NDN, NDRG3, NDST1, NDUFA1, NDUFA10, NDUFA7, NDUFAF4, NDUFV1, NEDD4L, NELFCD, NENF, NEO1, NES, NEU1, NFIB, NFU1, NGFR, NHERF2, NID2, NIPSNAP3B, NKAPD1, NKRF, NKX3-1, NMB, NOP10, NOP16, NOP53, NOSIP, NOVA1, NOX4, NPC1, NPDC1, NPIPB11, NPM1, NPTXR, NQO2, NR2F1, NR2F6, NRCAM, NRG2, NRIP1, NRL, NRP1, NRP2, NRXN2, NRXN3, NSF, NSUN7, NT5C, NT5E, NTF3, NTHL1, NTRK1, NUDT2, NUDT21, NUDT4, NUDT6, NUP153, NUP188, NUP214, NUP37, NUP43, NUP50, NUP54, NUP93, NXN, NXPE3, NXPH3, NXT1, OAS3, OAZ1, OAZ2, OBSL1, OGN, OLFML1, OLFML2B, ORC2, OSBPL11, OSBPL2, OSBPL9, OSTF1, P2RX1, P2RX7, P2RY13, P2RY2, P3H1, P3H3, P4HA1, P4HA2, PABPC4, PACC1, PADI2, PALM, PANK3, PAOX, PAPOLA, PARL, PARM1, PARP8, PCBP2, PCDH7, PCDH9, PCDHB11, PCDHB12, PCDHB2, PCDHGA6, PCIF1, PCNP, PCOLCE, PCP4, PCSK2, PCSK5, PDCD1, PDE1A, PDE1B, PDE3A, PDE4B, PDE4D, PDE5A, PDE6B, PDE6D, PDE7B, PDE8A, PDE8B, PDE9A, PDGFC, PDGFD, PDGFRB, PDGFRL, PDLIM1, PDLIM3, PDLIM5, PDLIM7, PDZK1IP1, PDZRN3, PEG10, PELI2, PER2, PEX10, PEX16, PEX2, PFDN5, PFKFB2, PFKL, PFN2, PGAP4, PGAP6, PGGHG, PGM5, PHF1, PHF11, PHIP, PHKA2, PHKG1, PHLDA1, PHTF1, PHTF2, PIBF1, PIGF, PIGO, PIH1D1, PILRA, PIP5K1B, PITPNB, PITPNC1, PITPNM1, PKN1, PKP2, PLA2G4A, PLA2G4C, PLCB1, PLCB4, PLCE1, PLCG2, PLCL2, PLEKHA4, PLEKHA8, PLP1, PLPP3, PLPPR2, PLSCR4, PLXDC1, PLXDC2, PLXNB1, PMEL, PMPCB, PMS2, PNISR, PNPLA2, PNRC2, POGLUT2, POLE2, POLR1E, POLR1F, POLR2J, POMZP3, PON2, POPDC2, POT1, PPA1, PPIC, PPIG, PPIL2, PPM1A, PPP1R13B, PPP1R13L, PPP1R16B, PPP1R3C, PPP3R1, PPP4R3A, PPT2, PRDM10, PRDM11, PRDM4, PRDM5, PRDX4, PRELID3B, PREX2, PRG2, PRKAA2, PRKAG1, PRKCZ, PRKG1, PRODH, PRPF38B, PRPF40A, PRPF8, PRR4, PRR7, PRRC2C, PRRX1, PSD3, PSIP1, PSMB1, PSMC5, PSMC6, PSMD10, PSMD11, PSMD2, PSMD3, PSMG2, PTCH2, PTDSS2, PTGDR, PTGDS, PTGER2, PTGER4, PTGFR, PTK7, PTPN12, PTPN18, PTPN3, PTPRN2, PUS7L, PYGM, PYGO1, QPRT, QSER1, RAB11B, RAB11FIP1, RAB11FIP3, RAB13, RAB14, RAB17, RAB21, RAB28, RAB29, RAB3IL1, RAB9A, RABAC1, RABGAP1, RABGAP1L, RACGAP1, RAD23A, RAD51C, RAI1, RALB, RALBP1, RANBP17, RANBP9, RAP1A, RAP1GAP, RAP1GAP2, RARA, RARRES2, RASGRP3, RASL10A, RASL12, RASSF2, RASSF8, RB1, RBM15, RBM22, RBM25, RBM4, RBMS3, RBMX, RBP4, RBPMS, RCAN2, RCBTB2, RCOR3, RDH11, REC8, RECK, REEP1, RENBP, RERE, REV1, REV3L, RFTN1, RFXAP, RGL1, RGS5, RGS9, RHOBTB1, RHOC, RIF1, RMC1, RMDN1, RMI1, RNF11, RNF141, RNF144A, RNF146, RNF25, RNF31, RNF44, RNF7, RNPEP, RNPEPL1, RO60, ROBO4, RP2, RPA1, RPH3AL, RPL10A, RPL11, RPL13A, RPL15, RPL19, RPL21, RPL22, RPL23A, RPL24, RPL30, RPL35A, RPL36AL, RPL39, RPL4, RPL5, RPL7, RPP40, RPRD1A, RPS10, RPS11, RPS13, RPS14, RPS23, RPS25, RPS27, RPS27A, RPS27L, RPS28, RPS3A, RPS4X, RPS4Y1, RPS6KA1, RPS6KA3, RPS6KA5, RRAGB, RRAGC, RRAGD, RSAD2, RSL1D1, RSL24D1, RTEL1, RTF1, RUNX1, RUNX1T1, RUSC2, RYR3, S100A12, S100A4, S100A6, S1PR4, SAMD4B, SBSPON, SCAMP3, SCAMP4, SCG2, SCMH1, SCPEP1, SDC2, SDC3, SDCBP, SDHAF1, SDHAF3, SDHB, SDR39U1, SEC24B, SEC61B, SECISBP2, SELP, SEMA3B, SEMA3D, SEMA5A, SERGEF, SERPINB6, SERPINB9, SERPING1, SERPINI1, SETBP1, SETD1A, SETD1B, SETD6, SETDB1, SF3A2, SF3B1, SFRP4, SFRP5, SGCE, SGMS1, SH2B2, SIDT1, SIGIRR, SIL1, SIPA1L1, SIRAL2, SIRT1, SIRT2, SKAP2, SLC11A2, SLC12A2, SLC12A6, SLC14A1, SLC15A3, SLC16A2, SLC16A4, SLC16A5, SLC17A9, SLC18A2, SLC19A1, SLC22A1, SLC22A4, SLC24A1, SLC25A32, SLC25A36, SLC25A38, SLC25A44, SLC2A10, SLC2A8, SLC2A9, SLC31A2, SLC35C1, SLC35D1, SLC35F5, SLC35H1, SLC37A1, SLC38A10, SLC39A14, SLC47A1, SLC48A1, SLC4A2, SLC4A3, SLC4A7, SLC66A2, SLC7A4, SLC7A8, SLC9A8, SLCO2B1, SLCO3A1, SLIT2, SLIT3, SMARCA1, SMARCD2, SMARCD3, SMC5, SMCHD1, SMCO4, SMG6, SMN2, SMNDC1, SMPDL3A, SMS, SMU1, SMURF2, SMYD2, SNAPC2, SNAPC3, SNORC, SNRNP200, SNRPB, SNRPN, SNTA1, SNX7, SOBP, SOCS1, SOCS2, SOD3, SORBS2, SOX17, SP100, SP3, SP4, SPACA9, SPAG16, SPAG8, SPAG9, SPARC, SPATA1, SPATA20, SPATA6, SPATS2, SPCS2, SPDEF, SPEG, SPG21, SPG7, SPHK1, SPIN1, SPIN2B, SPPL2B, SPRY2, SPTLC2, SRD5A3, SREBF1, SREK1IP1, SRPK1, SRPX, SRRM1, SRSF3, SRSF5, SSBP2, SSPN, ST13, ST3GAL4, ST6GALNAC4, ST7, STAC, STAP2, STAT1, STAU1, STEAP1, STK3, STK39, STX10, STX6, STX7, SULT1A4, SUMO1, SUN1, SUPT6H, SUV39H1, SUZ12, SWAP70, SYBU, SYF2, SYNJ1, SYNM, SYNPO, SYNPO2, SYTL2, SZT2, TACC3, TAF1, TAF13, TAF4B, TAF6L, TAGLN, TARS1, TBC1D15, TBC1D8, TBCA, TBL1XR1, TBP, TBX1, TBX2, TBX6, TBXA2R, TCEAL2, TCF25, TCF4, TCF7, TCF7L1, TCF7L2, TCIM, TCTA, TECTA, TENM1, TENM4, TERF2IP, TESC, TESMIN, TEX2, TEX30, TFAM, TFCP2L1, TFIP11, TFRC, TGFB1I1, TGFB2, TGFB3, THAP7, THBS1, THBS2, THBS4, THG1L, THOC2, THRA, THRB, THUMPD2, THY1, TIAM1, TIMM9, TIMP2, TINAGL1, TLE2, TLE4, TM2D1, TM2D3, TM4SF1, TMBIM4, TMC7, TMCC2, TMEM132A, TMEM164, TMEM176B, TMEM187, TMEM214, TMEM222, TMEM248, TMEM259, TMEM35A, TMEM35B, TMEM45A, TMEM47, TMEM59, TMF1, TMOD1, TMSB15B, TMSB4X, TMUB2, TMX4, TNC, TNFSF12, TNKS, TNKS2, TNNC2, TNNT1, TNPO2, TNS1, TOMM20, TOMM7, TOX, TP53I11, TPK1, TPM2, TPP1, TPST1, TRA2B, TRAF2, TRAF5, TRAPPC3, TRAPPC9, TRIM11, TRIM22, TRIM25, TRIM3, TRIM33, TRIM5, TRIM52, TRIM62, TRIM68, TRIOBP, TRIP10, TRIP13, TRMO, TRMT11, TRMT13, TRO, TRPC1, TRPS1, TSKS, TSNAX, TSPAN12, TSPAN13, TSPAN15, TSPAN2, TSPAN5, TSPAN8, TST, TTC1, TTC12, TTC13, TTC19, TTC21B, TTC28, TTLL7, TTYH1, TUBB6, TUBD1, TUBG1, TUSC3, TUT1, TVP23B, TWIST1, TXK, TXN, TXNDC15, TZMP1, U2SURP, UAP1L1, UBA3, UBA5, UBAP2, UBE2D1, UBFD1, UBOX5, UBR2, UBXN1, UBXN4, UCHL1, UCP2, UFL1, UFM1, UGDH, UGP2, UNKL, UQCRQ, USP19, USP3, USPL1, UST, UVRAG, UXT, VAMP4, VARS2, VAT1, VAX2, VCAM1, VCAN, VCPKMT, VEGFD, VKORC1, VLDLR, VOPP1, VPS11, VPS26A, VPS51, VPS54, VSTM4, WARS2, WDR37, WDR41, WDR55, WDR7, WFDC1, WIPF1, WNT11, WNT5A, WRNIP1, WWOX, XAB2, XPA, XPC, XPO6, YAF2, YEATS2, YOD1, ZBTB11, ZBTB33, ZBTB43, ZBTB44, ZBTB6, ZC3H7A, ZC3H7B, ZCCHC14, ZEB2, ZER1, ZFAND1, ZFC3H1, ZFHX4, ZFP30, ZFP36L2, ZFPM2, ZFTA, ZHX2, ZMAT3, ZNF107, ZNF136, ZNF14, ZNF146, ZNF148, ZNF16, ZNF165, ZNF197, ZNF207, ZNF222, ZNF225, ZNF230, ZNF254, ZNF273, ZNF277, ZNF3, ZNF304, ZNF324, ZNF335, ZNF33B, ZNF350, ZNF362, ZNF391, ZNF410, ZNF423, ZNF428, ZNF430, ZNF440, ZNF442, ZNF446, ZNF45, ZNF493, ZNF507, ZNF512B, ZNF529, ZNF551, ZNF571, ZNF629, ZNF654, ZNF682, ZNF711, ZNF749, ZNF813, ZNF814, ZNF821, ZNF84, ZNF85, ZP3, ZRSR2, ZSCAN2, ZW10, ZXDC, ZZEF1, ZZZ3
